Gene lists read by software from the paper's tables and supplementary files (Rummagene). Names were converted to human gene symbols, whatever the organism studied; row order is not kept.

Genes (17): AQP1, CDC123, CPD, DDX52, DYNLT1, GKAP1, GNB5, KIF23, METAP2, MITD1, MRPL3, MTG1, SH3BGRL, SNRPD3, UBE2E3, UFM1, USP6NL
Column: BMRI2013-879489.nxml--Transcripts_associated_with_developmental_competence_of_oocytes
Caption: increased oocyte competence, and thirty-five potential biomarkers were associated with decreased oocyte competence (see **Table 7**)  Transcription factors associated with developmental competence of oocytes found by meta-analysis of previously published microarray studies comparing in vivo and in vitro matured oocytes in bovine and monkey, human healthy and polycystic ovaries (PCOS-polycystic ovary syndrome), and mouse young and aged ovaries [38]PRKG1IGFBP3DUSP1NDRG4ATOX1TMSB10ATRXSHMT2TGFBR3*FANK1PTPN1DDX55SFRP1*BMP4HIST1HBGSEC61GFOXM1*NDUFA1TUSC4JMJD1CPOL2RLMED1SLC39A14CALM2RPS18INVSRBMS1PLXNC1BTF3l4MAP3K12*PXMP4EG216818JAM2IFITM1LRRC28Associated with decreased competence in oocytesE2f4 65Sp3 61Gata-1 62C/ebp β 62Rela (P65 NF-Kb Subunit)

Genes (27): ATOX1, ATRX, BMP4, CALM2, DDX55, DUSP1, FANK1, IFITM1, IGFBP3, INVS, JAM2, JMJD1C, LRRC28, MED1, NDRG4, NDUFA1, NPRL2, PLXNC1, PRKG1, PTPN1, PXMP4, RBMS1, RPS18, SEC61G, SHMT2, SLC39A14, TMSB10
Column: BMRI2013-879489.nxml--Unnamed_2

Paper: PMC3590615
